Source: Rummagene, which extracts columns of genes from supplementary tables. Genes are given as human symbols even where the study used another organism, and not in the table's order.

Genes (128): ABL1, AIFM1, AKT1, ALOX12, AOX1, APAF1, APOE, ATOX1, BAD, BAG1, BAG3, BAK1, BAX, BCL10, BCL2, BCL2A1, BCL2L1, BCL2L10, BCL2L11, BCL2L2, BFAR, BID, BIK, BIRC2, BIRC3, BIRC6, BNIP2, BNIP3, BNIP3L, BRAF, CASP1, CASP10, CASP14, CASP2, CASP3, CASP4, CASP5, CASP6, CASP7, CASP8, CASP9, CAT, CCL5, CCS, CD27, CD40LG, CFLAR, CIDEA, CIDEB, CRADD, CYGB, DAPK1, DFFA, DHCR24, DUOX1, DUOX2, DUSP1, EPHX2, EPX, FADD, FAS, FOXM1, FTH1, GCLC, GCLM, GPX1, GPX2, GPX3, GPX4, GPX5, GPX6, GPX7, GSR, HMOX1, HSPA1A, IGF1R, KRT1, LPO, MB, MBL2, MCL1, MPO, MPV17, MSRA, MT3, NAIP, NCF1, NCF2, NOD1, NOL3, NOS2, NOX4, NOX5, NQO1, NUDT1, OXR1, OXSR1, PDLIM1, PNKP, PRDX2, PRDX5, PRDX6, PRNP, PYCARD, RNF7, SCARA3, SELENOP, SELENOS, SFTPD, SIRT2, SOD1, SOD2, SOD3, SQSTM1, SRXN1, STK25, TNF, TNFRSF10B, TNFRSF25, TP53, TP73, TPO, TTN, TXN, TXNRD1, TXNRD2, UCP2, XIAP
Column: 41598_2022_7027_MOESM2_ESM.xlsx-Sheet1-Unnamed_6
Caption: Supplementary Table S1

Paper: PMC8904455
